Paper: PMC11198020 (part 2 of 2)
Gene lists read by software from the paper's tables and supplementary files (Rummagene). Names were converted to human gene symbols, whatever the organism studied; row order is not kept.

Column: VMS3-10-e1505-s003.xlsm-jvenn_gene_list_reslt-hsa-miR-21-5p; VMS3-10-e1505-s005.xlsm-Annotation-MyList; VMS3-10-e1505-s005.xlsm-Annotation-Gene_Symbol
Genes (381): PHF20, SETD2, KBTBD7, SNRNP48, BTG2, STRBP, PKD2, FBXO3, ALMS1, EIF1AX, APOLD1, MDM4, SATB1, ATAD2B, ZMYM2, CAPRIN1, PPFIA4, CXCL10, ZBTB8A, SRSF11, FKBP5, MYO9A, SLC26A2, LONRF2, ADNP, PRKCE, RAB22A, ZNF587, COL5A2, ZBTB20, FAM217B, FMR1, ATMIN, NUBPL, PROSER1, PPARA, ZNF532, SOWAHC, EXOC8, SUZ12, RAB6A, WNK3, HAPLN1, RHOQ, PARP9, PITHD1, SPATS2L, PLEKHA1, USP47, RUFY3, APAF1, ABCD3, UBR5, CCDC14, MON2, RASEF, MYCBP2, SPG11, HIPK3, FNBP1, EPHA4, OSBPL1A, KAT6A, NEK1, SYNE2, NAA30, SACM1L, FBXL17, MSH2, ATP11B, CDK2AP1, HNRNPK, ASRGL1, CCL20, ZNF326, DDR2, SPTLC3, SLMAP, ZFYVE16, NETO2, PDGFD, EPM2A, ZBTB47, ANKRD46, RSPRY1, PTPN14, PDCD4, EDIL3, LMBR1, ICAM1, MUC1, DAAM1, SCAF11, CEP97, ARMCX3, MEGF9, CCDC34, DOCK5, CNTRL, FUBP1, YME1L1, TRIM38, ACAT1, NR2C2, IL1B, FAXDC2, VPS13A, KLF5, HMGB3, AUTS2, VPS36, STXBP5, DDHD2, TAF1, TP63, COBLL1, PRR14L, MRPS10, JADE1, PTK2, WWC2, IL12A, PIGX, PLOD3, TRPM7, TRIM33, ELOVL4, PAN3, BCL7A, COL4A1, CEP152, DMD, TGFB2, TNFAIP3, SMC1A, PLAT, GAPVD1, RRAGC, MAP3K2, USP34, ST6GAL1, LYRM7, RPRD2, PER3, DOCK4, PHTF1, RAPH1, AGO4, MEIS1, TTC33, RAPGEF6, RALGPS2, GK5, PFKFB2, ARHGAP21, WFS1, TLR4, CLIP4, VEGFA, PAG1, SNRK, SLC9A6, FOXO3, TAF5, TIMP3, VPS54, DCAF11, GLG1, REV1, CYBRD1, DOCK10, TSHZ3, TSNAX, SERPINI1, ZNF292, CALD1, FBXL2, DCAF8, ARHGEF12, GNE, NT5C2, SLC17A5, HPS5, PTPDC1, RECK, FERMT2, CDC25A, AP3M1, GOLGA4, RAB6C, PLEKHA8, FAM20B, PLD1, RAI14, CENPQ, BASP1, SLK, SREK1, SEMA5A, JAG1, SGCB, WDR7, ARID4A, RASGRP1, MGA, KLHL42, GLCCI1, VPS26A, NIPBL, SP1, ATF2, GTF2I, SOCS6, PIGN, JMY, ZNF207, RFFL, CLOCK, SLAIN2, NKTR, PCBP1, BCAT1, ETNK1, NFIB, DLG1, HYCC2, SERAC1, DUSP10, PRICKLE2, TOP2A, MYEF2, THOC2, DSE, BOC, TP53BP2, RMND5A, SNX30, UTRN, MMP9, ZRANB1, PIK3R1, FAS, BNIP2, CD47, PTGFR, TESK2, ECI2, VASH2, GTF2A1, NBEA, LATS1, DAXX, TNS3, PHF20L1, FASLG, JPH1, WNK1, PHACTR2, SASH1, MTPN, SAMD5, DCAF10, ATP2B4, PARP1, SEC63, SETD1B, FIGN, IVNS1ABP, MOAP1, B3GNT5, ACTR2, LAMP2, ITSN2, RABGAP1, PPIF, SET, DNAAF9, SPIN1, FILIP1L, POLR3B, ZNF217, KRIT1, UGGT1, SOX2, ANKRD28, GNAQ, PKNOX1, MAP3K1, PIK3C2A, SAR1A, FAM3C, FOXN3, CPEB3, MOXD1, ZBTB38, USP7, SLC5A3, PDHA2, BDH2, RNF6, PGRMC2, PRRC1, RPS7, MTMR9, ZYG11B, DMTF1, DDX46, OLR1, TNFRSF11B, MKNK2, DTX3L, SMAD7, PIAS3, SCRN1, PTPN3, RNF11, EXOC5, CERS6, AGGF1, HOXA9, PURA, GPAM, ESYT2, GID4, CORO2A, RPS6KA3, LRRC57, PM20D2, TGFBR2, HS3ST3B1, SLC16A10, ACBD5, PELI1, PTGR3, E2F3, MEF2A, RTN4, GPD1L, BCL6, ZCCHC3, EIF5, PTX3, OSR1, RP2, SOCS5, PRKAB2, EIF4EBP2, MGAT4A, CCR1, RAB11FIP2, KIFAP3, ZNF367, TRAPPC2, TPM1, SLC31A1, HERPUD2, DUSP8, ELOVL7, ATF7IP, PALLD, CYP4V2, PBX1, PHIP, AKAP9, RNF185, CKAP5, TOR1AIP2, SOCS4, TET1, SPRY4, TOPORS, APPL1, LCORL, CLCN5, KLHL27, B3GALNT1, REST, SESN1, DNM1L, FANCI, MALT1

Column: VMS3-10-e1505-s003.xlsm-jvenn_gene_list_reslt-hsa-miR-30a-5p; VMS3-10-e1505-s002.xlsm-Annotation-MyList; VMS3-10-e1505-s002.xlsm-Annotation-Gene_Symbol
Genes (480): G3BP1, PRDM1, RBMS3, MPDU1, EIF2B1, RUNX2, LIG3, STMN1, H6PD, RPRD1A, KLF10, TIAL1, KCNN4, MPP2, JAK1, RAD23B, GALNT7, PTGFRN, UAP1, JOSD1, IKZF2, PRMT1, PPP1CC, OGFOD1, CORO1C, MAPK8, TNFAIP2, CTNND1, DDX50, YWHAE, SOX4, LSM1, DARS2, TP53, CEP350, ATL2, NXT1, CDC37L1, UTP15, ESRRA, TOMM5, TGM2, KPNA4, TBC1D4, UGDH, ENPP4, CNPY4, RBFOX2, WDR74, NAPG, SCYL1, GNG2, APEH, PHTF2, EEF2, SOCS3, DHX8, MET, PTMS, PICALM, MOSPD2, GNA13, COPS7B, SUCLA2, SAMHD1, SLC33A1, SEC24A, MZT1, FAHD1, RPP14, NCEH1, PHB2, AVL9, AK2, VAMP3, PAK1IP1, VPS33A, CHD1, GAB1, BCL9, RRP15, POLR2B, BMS1, FAM91A1, GGCT, INTS6, FDX1, RETSAT, SLC4A10, PRIM1, TMED3, REEP5, AP2A1, GTF2H2C, STUB1, PEX11B, RAB21, NIP7, USP5, PCNT, CDC123, IFNAR2, CCPG1, CPNE8, MKRN3, CASP3, PAICS, NIFK, ACSL4, NOL8, CPSF1, WDR12, GLRX3, TBPL1, SAMD9, TPBG, ZNF638, RARS2, ITGA6, MGST2, TMED10, HNRNPA1L2, CCDC71L, CSNK1G1, SEC23A, ACTC1, UTP6, RNF138, LRRC8B, EIF1, NOP14, NT5E, ABCB10, DTL, C8orf76, SAE1, PNPO, NFU1, EEF1A1, SACS, TRIO, BCL2L1, LARP1, PLEKHO2, PDLIM7, PHF13, MAT2A, TMEM59, GABARAPL2, ARPP19, CDH2, BNIP3L, NOL9, DAG1, POLR2C, TELO2, TBCB, EML4, TMEM41B, RBMS1, S100PBP, SCAF1, CAPN2, SYPL1, GNAI2, YBX3, PPP1R10, RPA2, DCTN4, SOCS1, MTDH, ANAPC5, GMFB, MBNL2, CDCP1, FOXA1, AP3S1, ZNF264, FUCA1, PTP4A1, NDFIP1, HSPA5, PPP3CB, MAK16, C1D, EXOSC10, GLCE, TNPO3, SIKE1, GLRX, HNRNPA1, CD44, DNAJB4, STRN, TRIM28, MAN1A2, PSME4, SH3GL1, SPCS3, NPR3, URM1, PPP1R15B, ZFPL1, ADAM9, MYLIP, CCNE2, LSS, LIN28B, TAPBP, SMN2, RNF122, NUCLEOLIN, ELMOD2, PTPRK, TRIP12, PRP4K, RAB27B, GOLGA8B, ATP6V1C1, RRM2, PEG10, ATOX1, ZFAND5, EPG5, PES1, NDE1, TMEM87A, ZNF200, PAIP1, P4HA2, ATP6V1B2, RHOF, SLC38A1, CAST, DNAJA1, UBE2H, NDEL1, TAOK1, ADPGK, DNAJB1, CSNK1G2, YRDC, GATC, RBM34, PPP2R5C, LCOR, IFNE, ATP8A2, GOLGA1, BCL11A, PRPF19, PPP2R1B, PLAGL2, AVEN, NDUFAF1, RRP36, KCTD5, PRPF40A, AZIN1, MLH1, PRKAA1, CBX2, ME3, RIF1, WDR82, ANKRA2, FXR2, VIM, EIF2B4, LMBR1L, BAX, UBN1, SEC11A, SLC12A2, CD99, TMED1, CFDP1, PLXNA1, THBS1, CIRBP, NUCB1, LARP4, XPO7, GTF2H2, ITGA2, SLC4A7, CELSR3, STRIP1, IDH1, KIDINS220, SOD2, FOXD1, PPP1R2, XPO1, CAND1, PTRH1, DPY19L1, ERLIN1, SLC35G2, JUN, PPOX, WDR75, DHX33, PPP1R12A, LTN1, B4GALT1, ADO, DCUN1D1, SERPINE2, NEUROD1, MAN2B1, TMED2, RPRD1B, PLA2G4A, ITPRIP, PPP3R1, PKM, KIF11, MLLT11, TRRAP, NEDD4L, ITGB4, FRG1, SLC12A4, ZXDB, KLHDC10, SEC62, ZBTB39, PYCR2, UHRF2, MLXIP, NRBP1, CNDP2, HABP4, JUP, TPI1, CTSL, RAB38, DYNC1LI1, IQCB1, ANXA1, CEP72, PDCD10, ATP2A2, SETD5, DNAJC3, DDX10, MTF2, IFRD1, AP2S1, LRRFIP1, UFM1, EED, SEC24B, LMNB2, SNX3, SLC35C1, OGDH, FYCO1, ZNF507, KIF5B, LCP1, OSBPL8, TMED5, STX16, PHLDA2, TWF1, HNRNPM, TBC1D10B, RBFOX1, FBXO45, HINT3, XPOT, TIMM8A, GCLC, PPARGC1B, SMN1, KRT6B, STAU1, DHX40, HK1, FSCN1, CSNK1G3, RNF220, FAF2, CDC20, ZNRF1, GNG5, JDP2, IFRD2, TIMM10, USE1, TRIM23, ARG1, SLC38A5, RPP40, FBN1, LSM12, SEC11C, MYBL2, ARPC5, PLIN3, RFT1, CAT, THEM4, GLIPR1, GTF3C4, NHERF2, SF3B3, MIER3, YWHAZ, SON, PIK3CD, NAP1L1, MYO10, ZSCAN29, SDCBP, TUBB3, DHX36, GATAD2B, PCNA, PPA1, NCKAP1, STX7, DNAJC2, LRRC8C, GTF2E2, MAP1LC3B, GXYLT1, BECN1, CBFB, NT5C3A, ANPEP, NT5C1B, TIMM9, B4GALT5, BTBD1, MRPS5, TM9SF1, ASCC3, DNAJA4, LHFPL2, LARP4B, FAM8A1, CPSF4, PPP3CA, ELOVL5, SLC7A5, VWA8, UBE3C, KPNA6, NDUFV3, KRT77, MAP1LC3B2, PGM1, PPP2R2A, DSG2, GALNT1, DBF4, WDFY2, GTF2H1, TOM1, RND3, PAWR, CD2AP, ACP2, TMCO1, C5orf15, SMARCA1, EDC3, SNAI1, RBM5, PPID, REXO4, IKBIP, ITPRIPL2, PAFAH1B2, NACC2, TIMM17A, CPSF3

Column: VMS3-10-e1505-s003.xlsm-jvenn_gene_list_reslt-hsa-miR-181a-5p; VMS3-10-e1505-s001.xlsm-Annotation-MyList; VMS3-10-e1505-s001.xlsm-Annotation-Gene_Symbol
Genes (268): NHLRC3, PHOX2A, INO80D, GPR83, TMEM64, SPIRE1, FSIP1, ZNF652, G3BP2, PPP2R5E, ETS1, TMEM45A, ZNF439, MTUS1, PPP1R9A, KDM5A, ATP8B1, PRKCD, GADD45G, TCF21, BPGM, UCHL1, LRRC17, WDFY3, DUSP6, TMF1, ANKRD1, SCN8A, FAM47B, RAN, SIPA1L1, PGAP1, MGAT5, DCBLD2, IL1A, LYSMD3, CHRFAM7A, SLCO2A1, FKBP10, HERC3, ZNF25, ZNF268, CLCC1, GNAI3, KRAS, CAPRIN2, MAP3K3, RNF187, ATF7IP2, KCTD3, FHIP1B, PEBP1, ACYP1, E2F5, S100A1, HMGA2, MMP14, TAF2, MCL1, ATM, IPO5, MAP4K4, MOB1A, ZNF664, RLF, ZNF597, NR6A1, AMMECR1, PLCL2, IDS, CUL5, FKBP14, WNT2, ARSJ, ANKRD13C, AKAP12, NKX3-2, IFT38, PGR, ATG10, ACOT12, CHMP2B, ALDH1A1, TMCC1, TEF, ZNF136, OTX2, ATP2B1, TWIST1, BLTP2, PUM1, CEBPA, TEAD4, C1QTNF9, MRPS14, CD46, TCF4, EYA4, PMAIP1, PNRC2, MAP3K10, PLAG1, BAG2, HSD17B3, SSX2IP, HEY2, EPS15, RAB2B, PRR4, SLC37A3, KIF3B, CD4, MADD, TUSC1, BRMS1L, GPR137B, FAT1, PLA2G4C, ZNF558, RNF34, TBX4, NLK, PRLR, PTPRZ1, UBA2, BAZ2A, CARM1, TSG101, ALDH9A1, SORT1, LONRF1, XIAP, HSPA1B, TSHR, ZNF780B, TMEM14A, AIRIM, MOB3B, LAPTM4B, TBC1D13, ARHGAP12, ZNF791, EPS8, ZNF253, COL27A1, CDC50A, NRAS, ADAM17, MRPL34, ZNF426, GSKIP, PTGS2, ID4, RGS5, WNT16, PRDX3, RLIG1, INCENP, FKBP7, PRRC2B, HSPA13, SCAMP2, WNT3A, RPL13A, RAP1B, OR11A1, SIX6, CHL1, ATP8A1, TFRC, ZNF121, DRC9, ZNF699, TMED4, SIRT1, COPS2, GATA6, MIDEAS, NOTCH2, TAAR6, ZNF594, RASSF6, SH3BGRL, KAT2B, FXYD6, ZNF829, TAF15, KLRC4, GSTM2, BLOC1S2, CST5, RLIM, FKBP1A, ADCY9, SMCHD1, SLC25A25, CTDSPL, ROPN1L, RNMT, HOOK3, MAPK1IP1L, HIGD2A, MOB1B, ATP6V0E1, CCDC88C, SLC19A2, ZBTB4, KBTBD3, LRRN3, ZFAND6, GANAB, NAA50, PLXDC2, FBXO33, C2orf69, EPHA5, RNF2, CDX2, PDIA6, CENPO, TMPRSS11A, ARRB2, EGR1, DCST1, PITPNB, ATG2B, USP28, TUBB, LFNG, METAP1, ULK1, ZNF562, CFI, PCDHB8, FRA10AC1, ZFP36L2, PHC3, MAP2K1, ZNF440, MTCL1, NOL4, HIPK2, FOS, CCDC6, ZNF35, ZNF12, SNAI2, ZNF107, HMGB2, LGALSL, DNAJC7, ZNF445, RCOR1, SRGN, ZNF83, UGT3A1, C8A, OTUD1, DDIT4, ARL6IP6, COL16A1, FBXO34, GPR78, RBM25, NMRK2, RSBN1L, GCNT1, NUDT12

Column: VMS3-10-e1505-s003.xlsm-jvenn_gene_list_reslt-hsa-miR-148a-3p; VMS3-10-e1505-s004.xlsm-Annotation-MyList; VMS3-10-e1505-s004.xlsm-Annotation-Gene_Symbol
Genes (76): ARID3A, HLA-A, VAV2, GLRX5, CCKBR, RCC2, CNOT4, ERRFI1, SECISBP2L, RBM38, MAP3K9, ARL6IP1, ITGA5, BCL2L11, CDKN1A, DSTYK, CDC25B, JARID2, CCT6A, VPS37A, STX6, DNMT1, HSPA4, TXNIP, SESN3, TMEM9B, S1PR1, GAS1, QKI, CEBPG, SMAD2, AURKB, RALY, SIK1, DDX6, HSP90AA1, MRPS27, DYNLL2, PBXIP1, HMGB1, ARL8B, APPBP2, INO80, PATL1, PPP6R1, DYRK1A, SLC25A3, HLA-C, LBR, BAZ2B, IRS1, CCNA2, ZFYVE26, LNPEP, YWHAB, PPARD, CCNI, SERPINE1, VCF1, KANSL1, RAB1B, PRNP, RAB10, NPTX1, RASSF8, RBM23, ACVR1, UQCRQ, PDIA3, ALCAM, ROCK1, HCCS, PTPN23, EOGT, FURIN, VPS37B

Column: VMS3-10-e1505-s003.xlsm-jvenn_gene_list_reslt-hsa-miR-21-5p_hsa-miR-30a-5p
Genes (40): KLF9, FOXN2, PTAR1, JADE3, NUFIP2, TNFRSF10B, SKP2, RHOB, MIB1, DERL1, ATRX, SFXN1, PBRM1, GRPEL2, REV3L, PREPL, IREB2, RASGRP3, IGF1R, ATXN10, DOCK7, LIMCH1, HIC2, HECTD1, NFAT5, LIFR, KBTBD6, GPD2, LIN7C, BAZ1B, BTBD7, TGFBI, WNT5A, FRS2, MAP2K3, DDAH1, MBNL1, EGFR, SERPINB5, TPRG1L

Column: VMS3-10-e1505-s003.xlsm-jvenn_gene_list_reslt-hsa-miR-21-5p_hsa-miR-181a-5p
Genes (33): CBX4, PURB, YOD1, STAT3, MTMR12, KLHL24, BRCA1, ENAH, PTEN, DDX3X, FBXO11, TNPO1, AFTPH, LPGAT1, TGFBR3, SRPK2, CSNK1A1, OSBPL3, BCL2, NCAPG, CCNG1, NIN, STAG2, RSF1, TM9SF3, TRIM2, TBL1XR1, DYNC1LI2, PALS1, KLHL15, BMPR2, PTBP3, ZNF667

Column: VMS3-10-e1505-s003.xlsm-jvenn_gene_list_reslt-hsa-miR-21-5p_hsa-miR-148a-3p
Genes (8): ITGB8, CDK19, TRIM59, SESTD1, APC, DICER1, ANP32A, MYC

Column: VMS3-10-e1505-s003.xlsm-jvenn_gene_list_reslt-hsa-miR-30a-5p_hsa-miR-181a-5p
Genes (22): SRSF7, TMEM192, UBL3, PER2, LCLAT1, KPNA1, AFF4, SCD, NOTCH1, CPOX, CTNNB1, ZFP36L1, MAPK1, MTX3, SLC7A11, CPEB4, LPCAT1, LRRC8D, FNDC3B, GIGYF1, PABPC1, ARF6

Column: VMS3-10-e1505-s003.xlsm-jvenn_gene_list_reslt-hsa-miR-30a-5p_hsa-miR-148a-3p
Genes (11): UBE2D3, GPRC5A, TMED7, OTUD4, RAB14, CBX3, APLP2, FXR1, RAB34, LDLR, TNRC6A

Column: VMS3-10-e1505-s003.xlsm-jvenn_gene_list_reslt-hsa-miR-181a-5p_hsa-miR-148a-3p
Genes (7): ARRDC3, HSP90B1, SPRY2, TGIF2, CDKN1B, KIF2C, NRP1
